Paper: PMC11459509
Gene lists read by software from the paper's tables and supplementary files (Rummagene). Names were converted to human gene symbols, whatever the organism studied; row order is not kept.

Column: pr4c00388_si_002.xlsx-fragpipe-Unnamed_44
Genes (209): ACTB, AGFG1, AGFG2, AGRN, AHDC1, AHNAK, AHNAK2, AKAP8, ALMS1, ANKHD1, ANKRD17, ANKRD40, ARHGAP4, ARID1A, ARID3B, ARNT, ASAP1, ATF1, ATF7IP, ATXN1L, ATXN2, ATXN2L, BBX, BCORL1, BICRA, BICRAL, BPTF, BUB1, CAPNS1, CC2D1A, CCP110, CDK12, CDK13, CDK8, CDKN2AIP, CHD8, CIC, CLIP1, CNOT1, CNOT2, CRTC2, CRTC3, CRYBG1, CTTN, DDX42, DHX9, DIDO1, DLG5, EGR1, EIF4ENIF1, ELF1, ELF2, EMSY, EP300, EP400, FAM193A, FOXK1, GATAD2A, GATAD2B, GEMIN5, GMEB2, GNS, GOLGA5, H2BC5, HCFC1, HIVEP2, HIVEP3, HOXC10, HSPB1, IRF2BP2, IRF2BPL, JMJD1C, KDM3B, KNL1, KRT18, LASP1, LATS1, LIMD1, LIN54, LMNA, MAFK, MAVS, MDC1, MEF2D, MGA, MITF, MNT, MTDH, NAP1L1, NAV1, NCOA1, NCOA3, NCOA5, NCOR1, NCOR2, NEXN, NFIC, NFRKB, NONO, NOTCH2, NR3C1, NUFIP2, NUP153, NUP214, NUP35, NUP98, PCLO, PDLIM5, PDLIM7, PHACTR4, PHF21A, PLEKHA1, PLIN3, POGZ, POM121C, PPIL2, PPP1R12A, PPP6R2, PRCC, PROSER1, PRPF19, PRRC2C, PTPN12, PUF60, PXN, QSER1, RAD23B, RAD54L2, RAI1, RANBP2, RAPH1, RBM14, RBM27, RC3H2, RFX1, RFX5, RPL32, RPRD2, RRP1B, SAP130, SAP30BP, SARNP, SCML2, SEC16A, SEC24A, SEC24B, SEC31A, SF3A1, SIN3A, SKIL, SMG7, SP2, SPATA2, SPEN, SPTBN1, SRGAP2, SRRM1, SRRM2, STAT3, SUN1, SYMPK, SYN3, SYNJ2, TAF6, TAF9B, TANC1, TANC2, TASOR, TBC1D10B, TCF12, TCF20, TCOF1, TMEM263, TMPO, TNK2, TNRC6A, TNS3, TNS4, TOX4, TP53BP1, TP53BP2, TRAK1, TRIM24, TROAP, TSNAXIP1, UBAP2, UBAP2L, UBN1, UBQLN2, VEZF1, VIM, VPS37A, WAC, WNK1, XRCC6, YEATS2, ZBTB33, ZC3H14, ZFR, ZHX3, ZMYM6, ZMYND8, ZNF207, ZNF281, ZNF318, ZNF385D, ZNF407, ZNF512B, ZYX

Column: pr4c00388_si_003.xlsx-Table_S2-Unnamed_6
Genes (499): ABCA2, ABCC1, ABCE1, ABLIM1, ACIN1, ACTB, ACTG1, AGFG1, AGFG2, AGRN, AHDC1, AHNAK, AHNAK2, AKAP8, ALMS1, ANKHD1, ANKRD17, ANKRD40, AP3M1, APOL3, APP, ARFGEF1, ARHGAP4, ARID1A, ARID2, ARID3A, ARID3B, ARNT, ASAP1, ATF1, ATF2, ATF7, ATF7IP, ATG13, ATL3, ATM, ATN1, ATP2A2, ATP2B1, ATP5F1B, ATP7A, ATXN1, ATXN1L, ATXN2, ATXN2L, BAG6, BBX, BCAS3, BCL9, BCORL1, BICRA, BICRAL, BPTF, BRD10, BRPF1, BUB1, CA8, CAPNS1, CAPRIN1, CC2D1A, CCAR2, CCNB1, CCP110, CCT4, CDCP1, CDK12, CDK13, CDK8, CDKN2AIP, CENPF, CEP152, CEP170, CFAP65, CHD8, CHD9, CHMP4B, CHRAC1, CIAPIN1, CIC, CLIP1, CLTC, CNOT1, CNOT11, CNOT2, COG2, COP1, CPSF1, CRAT, CRTC2, CRTC3, CRYBG1, CSNK2A1, CTTN, DBN1, DCAF1, DCP1A, DCP1B, DDX42, DDX46, DERPC, DHX16, DHX29, DHX9, DIDO1, DLG1, DLG5, DNAJC1, DNAJC2, DOCK7, DST, DTNB, DYNC1LI2, ECT2, EEF1A1, EFHD2, EGR1, EIF3B, EIF3M, EIF4ENIF1, EIF4G3, EIF5B, EIF6, ELF1, ELF2, EMD, EML3, EMSY, EP300, EP400, EPB41L2, ERAP1, ERBIN, ERCC2, ESD, ETF1, FAM114A2, FAM120B, FAM135A, FAM168A, FAM193A, FHOD3, FLAD1, FLNA, FNDC3B, FOXK1, GART, GATA4, GATAD2A, GATAD2B, GDF15, GEMIN5, GGT1, GID4, GLB1L, GMEB2, GNAI2, GNS, GOLGA5, GPR75, GPRIN1, GRAMD4, GSK3A, GTF2F1, H2BC5, HADHA, HCFC1, HDAC4, HIVEP1, HIVEP2, HIVEP3, HNF4A, HNRNPDL, HNRNPM, HOXC10, HOXC9, HPS4, HROB, HSP90AA1, HSP90AB1, HSPB1, HTATSF1, HUWE1, IARS2, IGSF5, IL36R, INPP5B, IPO4, IPO7, IRF2BP2, IRF2BPL, ITPR1, JMJD1C, JPT2, KANSL1, KANSL3, KDM3B, KIF1B, KIF2C, KIFBP, KMT2D, KNL1, KPNB1, KRT18, KTN1, LAMA5, LARP1, LASP1, LATS1, LIG3, LIMD1, LIN54, LLGL2, LMAN1, LMNA, LMO7, LMTK2, LRP5, LTBP3, MACF1, MAFK, MAMLD1, MANBA, MAP1B, MAP1S, MAP4, MAP7D3, MARK2, MAVS, MAZ, MCRIP1, MDC1, MEF2D, MGA, MGAT4D, MGRN1, MICALL2, MITF, MLLT10, MNT, MORC4, MTDH, MTHFD1, MYO6, MYOF, MYPN, NAP1L1, NAV1, NBAS, NCKIPSD, NCOA1, NCOA3, NCOA5, NCOR1, NCOR2, NDUFS2, NEK1, NELFA, NEXN, NFIC, NFRKB, NIPBL, NME1, NOCT, NONO, NOP56, NOTCH2, NR3C1, NSFL1C, NT5E, NUDCD3, NUFIP2, NUP153, NUP214, NUP35, NUP62, NUP98, OAT, OR52N2, P3H1, PAPOLA, PARD3, PCLO, PDCD6IP, PDE10A, PDHB, PDLIM5, PDLIM7, PDS5A, PEAK1, PELP1, PFN1, PHACTR4, PHC3, PHF12, PHF20L1, PHF21A, PHIP, PICALM, PIGO, PKLR, PLEC, PLEKHA1, PLIN2, PLIN3, POGZ, POM121, POM121C, PPIL2, PPP1R10, PPP1R12A, PPP6R2, PRCC, PROSER1, PRPF19, PRRC1, PRRC2C, PRSS3, PRSS37, PSAP, PTK2, PTPN12, PTPN13, PTPRF, PUF60, PUS7L, PXN, QSER1, RAB11FIP5, RAD23B, RAD54L2, RAI1, RANBP2, RAPGEF2, RAPH1, RBM12, RBM14, RBM15B, RBM27, RBM33, RC3H2, RFX1, RFX5, RHPN2, RIN1, RINT1, RNF213, RNMT, RPL32, RPRD2, RPS3, RRAS2, RRP1B, RYR2, SAP130, SAP30BP, SARNP, SBNO1, SCAMP3, SCML2, SCYL2, SEC16A, SEC23IP, SEC24A, SEC24B, SEC24D, SEC31A, SEMA4B, SENP8, SETD2, SF3A1, SF3A3, SFPQ, SIN3A, SIX4, SKIL, SLC30A9, SLTM, SMAD4, SMG7, SNRNP200, SNRPA, SNX9, SP2, SPAG5, SPATA2, SPEN, SPTBN1, SRCAP, SRGAP2, SRRM1, SRRM2, SRRT, STAT2, STAT3, STAU2, STOM, STT3A, SUGP1, SUN1, SUPT5H, SVIL, SYMPK, SYN3, SYNE1, SYNJ2, SYNM, SYTL2, TAB1, TAB2, TAF6, TAF9B, TANC1, TANC2, TASOR, TBC1D10B, TCF12, TCF20, TCOF1, TDP1, THOC1, TIAL1, TJP1, TLE3, TLE4, TLN1, TMEM263, TMPO, TMUB2, TNK2, TNRC6A, TNS2, TNS3, TNS4, TOR1AIP2, TOX4, TP53BP1, TP53BP2, TRAK1, TRAK2, TRAP1, TRIM24, TRIM5, TRMT6, TROAP, TSNAXIP1, TUT7, TXNDC5, UAP1, UBAP2, UBAP2L, UBN1, UBN2, UBQLN2, UBR4, UBR5, UPF1, UQCRC1, USP10, USP6NL, UTP18, UTP20, VAT1, VEZF1, VIM, VPS13C, VPS37A, VPS50, WAC, WASHC2A, WASHC2C, WASHC5, WDHD1, WNK1, XPO1, XRCC6, YEATS2, YLPM1, YTHDF3, ZBED6, ZBTB33, ZC3H11A, ZC3H14, ZFR, ZHX3, ZMPSTE24, ZMYM2, ZMYM6, ZMYND8, ZNF207, ZNF281, ZNF318, ZNF362, ZNF385D, ZNF407, ZNF408, ZNF512B, ZNF711, ZNF791, ZYX

Column: pr4c00388_si_004.xlsx-Table_S3-Unnamed_9
Genes (272): ABCE1, AGFG1, AGFG2, AGRN, AHNAK, AHNAK2, ANKHD1, ANKRD17, ANKRD40, APOL3, APP, ARID2, ARID3A, ARID3B, ARNT, ATF1, ATF7IP, ATL3, ATM, ATN1, ATP2A2, ATP7A, ATXN1, ATXN1L, ATXN2, ATXN2L, BBX, BCORL1, BPTF, CAPRIN1, CC2D1A, CCP110, CDK12, CDK13, CDK8, CFAP65, CHD9, CHMP4B, CHRAC1, CIAPIN1, CIC, CLIP1, CLTC, CNOT1, CNOT2, COG2, CPSF1, CRAT, CRTC2, CRTC3, CRYBG1, CSNK2A1, CTTN, DBN1, DCAF1, DDX42, DHX16, DHX29, DIDO1, DLG5, DNAJC2, DOCK7, DST, DTNB, EEF1A1, EFHD2, EIF3B, EIF3M, EIF4ENIF1, ELF1, ELF2, EML3, EMSY, EP300, EP400, ESD, ETF1, FAM193A, FOXK1, GART, GATAD2A, GEMIN5, GMEB2, GOLGA5, GPR75, GSK3A, H2BC5, HCFC1, HDAC4, HIVEP1, HIVEP2, HIVEP3, HNF4A, HPS4, HSP90AB1, HSPB1, HUWE1, IL36R, INPP5B, IPO4, IRF2BPL, JMJD1C, KDM3B, KIF1B, KIF2C, KIFBP, KMT2D, KNL1, KPNB1, LATS1, LIMD1, LIN54, LLGL2, LMNA, MAMLD1, MAP1S, MAP4, MARK2, MAVS, MEF2D, MGA, MGRN1, MICALL2, MITF, MORC4, MTDH, MTHFD1, MYPN, NAP1L1, NAV1, NBAS, NCKIPSD, NCOA1, NCOR1, NCOR2, NDUFS2, NFRKB, NIPBL, NME1, NOCT, NONO, NOTCH2, NUDCD3, NUFIP2, NUP153, NUP214, NUP35, NUP98, OAT, P3H1, PDCD6IP, PDS5A, PELP1, PHACTR4, PHF12, PHF20L1, PHF21A, PHIP, PLEC, PLIN3, POGZ, POM121, POM121C, PPP1R10, PPP1R12A, PPP6R2, PROSER1, PRRC1, PRRC2C, PRSS3, PSAP, PTPN12, PUS7L, PXN, QSER1, RAD54L2, RAI1, RANBP2, RAPGEF2, RAPH1, RBM12, RBM14, RBM27, RC3H2, RFX1, RFX5, RNF213, RPRD2, RPS3, RRAS2, SAP130, SAP30BP, SARNP, SBNO1, SCAMP3, SEC16A, SEC24A, SEC24B, SEC31A, SF3A1, SIN3A, SIX4, SKIL, SLC30A9, SMAD4, SMG7, SNRPA, SP2, SPAG5, SPATA2, SPEN, SPTBN1, SRCAP, SRGAP2, SRRM2, STAU2, STOM, STT3A, SUPT5H, TAB2, TAF6, TAF9B, TANC1, TANC2, TASOR, TBC1D10B, TCF12, TJP1, TLN1, TMPO, TMUB2, TNK2, TNRC6A, TNS4, TOR1AIP2, TRAK1, TRAK2, TRAP1, TROAP, TSNAXIP1, TXNDC5, UAP1, UBAP2, UBAP2L, UBN1, UBN2, UBQLN2, UBR4, UPF1, UQCRC1, USP6NL, UTP18, VAT1, VEZF1, VIM, VPS50, WAC, WNK1, YEATS2, ZBED6, ZBTB33, ZC3H11A, ZC3H14, ZFR, ZMYND8, ZNF207, ZNF318, ZNF385D, ZNF407, ZNF408, ZNF512B, ZYX
